Paper: PMC11551356 (part 4 of 4)
Gene lists read by software from the paper's tables and supplementary files (Rummagene). Names were converted to human gene symbols, whatever the organism studied; row order is not kept.

Column: pnas.2404173121.sd04.xlsx-DEGs_Risk_genes-human_symbol; pnas.2404173121.sd04.xlsx-DEGs_Risk_genes-hgnc_id
Genes (1571): KIAA0753, CBX1, NSF, PLCXD3, ATXN2, RELCH, CWF19L2, METAP1, TMIE, PURB, PNPLA2, ST3GAL5, TTI2, PTGR1, RXRB, POLR1G, AZIN1, COBLL1, FEZF2, CHD3, PIGN, PYROXD2, RBBP4, TCF20, ATP6V1G1, TRIQK, MEPCE, HEMGN, PCSK6, EPS8L1, SLK, VAX1, EPHA6, RCBTB2, USP12, RRAS2, FGG, RHBDL2, MYOZ3, SLC25A26, RCAN1, HOMEZ, JPH1, BEND7, DGKA, TRNT1, FRMD4B, SCEL, C9orf78, XPO6, DHX37, RNF6, TMEM14B, DCTN4, CIT, GLRB, SEMA3F, SSR3, ITCH, SRPK1, P4HTM, ZEB2, B4GALNT4, UCK2, RPH3A, NAGLU, CAMKV, MAGI2, SPICE1, SMARCB1, NDRG3, AP4M1, WDR19, UBE2V2, RGR, GPR19, TRPS1, UBALD1, MLEC, ARHGAP4, GRIN2B, OTOA, SNCG, PRIMPOL, UBL7, UBB, TDRKH, MRPS7, CRYBB1, TSNAXIP1, CES2, PELO, E2F6, SLC17A8, SCRT1, ADGRG4, PORCN, NIFK, NASP, NAPEPLD, EMILIN3, NCOR1, BCAR1, TRIM36, BCL2L13, SOX2, ATP6V0A2, COL16A1, KRT222, ITGB5, FITM2, SDC4, TAOK2, DLL4, EP300, LPIN1, USP5, KIF13A, VPS9D1, DNAAF2, EIF1AY, LIMK2, OCM, CMBL, LHX2, ODAD3, ACTR8, LRRFIP1, AKR1B1, SPAG9, NPFF, KCTD6, DCT, DERL3, GPSM2, GON4L, MRPL30, OTP, METTL1, MRC1, KDM5A, MYT1, CAMK2G, ZNF185, MMP17, IL1RAPL1, TRIM44, ADD1, PTHLH, RPL12, MED7, YPEL1, VWA8, RILP, ZFTA, RPS27L, PTGDS, PCYT1A, ETV5, FBXL14, NR4A1, RAPH1, HIF3A, TNFAIP3, TET3, ACTA2, CSRNP2, ZBTB22, ATP11C, DBX1, ABHD10, SMIM29, ZC2HC1A, RAB41, CDC42EP3, LDLRAP1, ANKRD46, GLRX, KIF3C, ZNF207, TMEM184B, ACTR2, SNX19, STAT6, BRWD3, SETD5, MYH4, LRRN3, DNAJC11, NBR1, RFESD, SOCS5, MERTK, NOS2, RAB3B, RPE65, UNC119, CSNK1E, TMEM60, HNRNPA1, NCOA1, NPM1, FMNL1, USP42, TGFB2, LATS2, RTEL1, HOOK1, GNL1, CDK16, LNX2, TTLL1, PDE10A, ERN2, SLC2A3, TYRP1, PVALB, SRPX, SLC36A4, MTA2, SEC31A, SLC27A1, SLC25A41, PFKFB4, C6orf136, PLD2, H1-10, GDF5, NDUFAB1, HTR1A, FAM169A, EHMT1, STC2, WHRN, RPL10A, ANXA5, PPM1N, COL7A1, HELZ2, ADM2, VAT1, SSBP3, MMGT1, DTX4, SSRP1, SRRT, CXXC1, CFAP410, RBMS2, NRF1, KIF26B, PATJ, ATP11A, LZTR1, FLNC, MBTD1, LAMB1, MEX3B, KMT5A, SLC5A11, USP24, MICAL3, HIVEP3, ENOSF1, TAPBPL, SORBS2, MRTFA, ENTPD6, ARID1A, PDAP1, MCRIP2, LRRK1, COX14, MISP3, RBPMS2, INTS6L, TSR1, KCTD20, SVIL, YWHAE, C7, TFAP2C, KLF7, MCTS1, TNS2, TPPP2, CPM, PARD3B, TOMM22, SERPINE2, PHC1, PABPC4, SPSB1, PRPH2, CCNT2, ALDH3A1, VEZT, USP8, FAM222B, SCARB1, LRPAP1, RPRM, NUPR1, JUNB, HEBP2, CNIH4, CNTN1, RNF180, HSPA9, GRAMD1C, UFSP2, SEMA3A, C8orf34, ISCA1, CBX8, CCDC191, SLC9A3, IDUA, CHTF18, NOB1, CDH19, ANTKMT, ABCC3, HTRA3, ZC3H14, MXRA7, MACO1, POLR1F, ASB5, CLIC5, BOC, POLQ, MFSD2A, RNPC3, APOE, PIR, DENND4A, PTPRN, ACTR6, MARCKSL1, GMPR2, MBD5, ACO2, GDPD5, XPC, SOX15, GTPBP8, PRKD2, EVA1B, SLC16A4, STMN3, RIN2, GCA, GFPT1, EPYC, HBS1L, CORO2A, GNRH2, ANXA6, DTWD1, TAF5, CLDN1, SUN1, PNPLA6, ARSL, CHD9, RIC3, TMEM170A, PHF5A, SLC38A11, KIAA1217, MOXD1, MEF2A, DCK, NSD1, CRTC1, CXCL14, POGZ, TMEM240, ABT1, DNAI3, TRMT2A, TYW2, NUDT4, ZDHHC5, NPDC1, STMN4, ATAD2B, TOMM70, FAM13B, SCAF11, UVSSA, OCM2, SENP6, MAP10, DNAH7, COL4A1, CSGALNACT1, GPAM, CEP170, LSM8, UBAP2L, DYNLT1, ERF, KIF21A, GAP43, SORT1, SCMH1, UBE2D2, TMEM67, PPP1R10, TMCO1, MICALL2, INVS, CBLB, SMNDC1, PLEKHB2, CHMP6, NOC3L, PPEF1, NDUFA8, DPF3, MYOZ1, BMPER, RPL21, TXN, LTA4H, BACH2, PTPRU, ARSD, PIP4P1, PLEKHG6, CMSS1, SNRNP35, MKRN2, PEX5, SOX9, MDGA2, L3MBTL1, HERC3, SVOPL, ABI1, CCDC178, TNRC6A, CES3, OTUD6B, HIF1A, FOXL2, GNL3L, CIAO2A, HPD, OPA3, CAMTA1, OTUB1, TARS3, ELL2, ANXA3, EEF1AKMT2, SOS1, DUSP6, APOO, RAD51, CA10, ARMC10, GAL3ST4, LAPTM4B, AGK, IFT46, CDK13, PSMB5, ARL4A, MMP15, EXOC2, RMDN3, DAO, TMBIM4, EIF2AK1, DBNDD1, SIM1, TANC1, MESD, ACVR2A, AIDA, GPR39, DUSP1, CELSR3, CDH2, ACTC1, SCN4A, GPR157, MATN1, MARS1, ADH5, DVL3, ABCF1, COL23A1, FEV, INO80E, MED30, ATG4B, PPIF, HNRNPD, MARCO, CMAS, CTNND1, AIFM2, LGALS3BP, HACD3, KRT8, CADM2, PIK3IP1, MTDH, SAMD10, EXOSC9, HHIPL2, SERPINI1, WBP1L, SMCHD1, YTHDF1, IQCE, THBS1, SPATA4, GLI2, MLF2, RNF145, ATOH8, ZYG11B, IDH3A, SNAI2, WIPF2, BMERB1, COL4A4, BID, ASAH1, TLE3, TMX4, CAVIN1, STAG2, RYR1, ESCO1, ELOC, UBN2, DLST, HSD17B8, METTL25, MAP3K5, SETD3, ADCY3, CAVIN4, TRIP6, APAF1, MTPN, ROBO4, WNT3, NDST3, RAB10, ASPHD1, SPIRE2, MTRFR, ADGRE5, LCA5, ERC1, PRKCE, TSNAX, FAM53B, HNRNPAB, SOX4, SMG5, ATP8A2, NOLC1, CCSER1, WDR91, TBX6, GLRX3, DCBLD2, HPCAL4, P3H3, B3GLCT, FBXO48, AGRP, ADAM19, PDK2, KANSL1, RGS7BP, BPGM, CNOT3, KLF8, CTTNBP2, SLC38A3, DOCK8, ARSG, NPHP3, TMOD3, STRA6, SOX1, STK38, MYC, TDRD5, TBC1D30, FADS2, DNAJC5B, SCAMP5, APBA1, UGT8, GALNT10, SH3PXD2B, KHNYN, CRYBA1, ZFAND5, MRAS, DRC9, NDST2, PACS1, CNPY4, SPRED2, SYN2, NAGPA, KMT2E, NDUFC2, AAMP, MRPS31, TIMM17A, PIK3CG, MYRIP, CCDC171, RNF19A, C19orf25, TAF5L, ID3, SHD, JPH3, CHKA, PCDH7, FBH1, COL11A1, PDSS2, RAB3IP, ANKFY1, DYRK1B, C3, FGL2, FRAS1, PDE6A, TEF, MARCKS, GATB, PTPRC, PTPN4, SMIM15, GDI2, GSE1, MPC2, GDF2, LPAR2, MSH6, MTUS1, WFIKKN2, CDC42SE2, F13A1, GTF2A1L, TAGLN, NCAPD3, POF1B, PCDH10, CNTN4, HPDL, CBFB, COL4A5, TBC1D10A, WARS1, NOTCH2, SLC2A6, PRKAR2A, COPS9, GABARAP, FHL1, CCDC120, EDAR, TCIRG1, XYLB, CDC42EP1, MCMDC2, COL9A3, CFAP97, GDE1, SLC25A33, SLC35F2, EIF4B, CSPP1, RABL6, ZNF609, DDX3X, TTC9B, PBX3, MIA2, TRIO, L1CAM, RBM4, CEBPD, PKHD1L1, SLC38A9, RPS2, CNN3, HDC, KDM7A, AKTIP, METRN, TBC1D5, NEUROD4, CEMIP, AHCYL2, VPS72, RALGPS1, MPZL2, EIF3J, PER2, CAMSAP2, COL11A2, FGFR3, ARPIN, SKA3, KMT5B, MAST1, TK1, OTOS, FBXO32, TMEM129, GRPEL2, EMC2, STPG2, NUDCD3, CFAP45, PRPF38A, PDE5A, CHRNB3, NIN, ACSM3, RYK, PLCH2, CSPG4, PDZD11, HMGN3, NKD2, ATOSB, TXNDC9, GTF2E1, VEGFB, AMMECR1, BRD4, TP53, ESF1, MYO15B, SLC35E3, FGF2, PHYKPL, SLC8A1, COX6B1, TRIP10, CRX, POU3F2, ASPNAT, NCAPD2, TAGLN3, GNL3, ZNF710, HKDC1, KIAA1549, HDAC3, HAGH, FAT4, KIAA0319L, N4BP3, TNRC6B, NME9, KIF5B, RNASEH2B, PPDPF, CGN, RHEB, NFATC2IP, ARSH, CHRM3, CCDC77, NFKBIB, COL17A1, BBS5, CNFN, CEBPA, SPI1, PRR33, PRMT2IP, NOP14, ABCB11, PTPRB, PDXP, CHD5, FGF12, SHBG, TMEM107, CHRNG, LRRC73, RIC1, DLG5, THBS2, ISG20L2, PYCR1, GCK, SORCS3, STK31, ABL1, CUX1, SRSF3, TCF25, PRRC2B, HMCN1, SLC25A22, A1CF, ABCB6, ABCA3, PTGES3, TMEM45B, PARVA, CAPZA1, SRSF7, CTSF, MUL1, CNOT1, DEGS1, RPRD2, PRDM15, UQCRQ, ABI3BP, RAB27B, PPP1R2, ALDH5A1, GPD1L, STK3, SPRED3, IKBIP, EDC4, SLC25A23, GNAS, MCRS1, RUNDC3A, SRRM2, CFL2, MFAP4, DAB1, RHCG, CHD1L, P2RX3, IPO8, VCP, EIF4E, EIF3K, RBM5, PPP2CA, AURKB, ANK1, DYNC1H1, AIFM3, PAMR1, ZC3H7B, TDRD7, MECOM, MAL, RERE, MBTPS1, MAST2, PRR5, RPLP1, CTHRC1, C1GALT1C1, ASRGL1, LRIG1, ZNF395, TMEM101, AARS1, ABCC8, SYT9, AXIN1, TPD52, SERPINA10, MYOT, PRMT6, GAL3ST1, CLUH, WDR41, ARL2BP, CEP135, TMEM51, DENND6B, SCP2, PPIP5K1, SLC25A25, PPT1, NOVA2, LOXHD1, KLF3, RCC1, ITPR1, BICDL2, ERC2, GRID1, UBE2A, NHSL1, PITPNA, ZNF644, ESYT2, GPS2, FSCN1, PEAK1, RAPGEF4, DSP, EARS2, TTC36, ATP6V1E1, MEX3A, EFS, KIF20B, CUTC, CCN1, CALM3, PIP5KL1, RPL13A, ATP1A1, EN2, RANGAP1, PLEKHM1, DGAT2, GGT5, COL4A3, TFAP4, SAMD1, FNDC3A, MEGF11, PPP1R8, NME2, POLR3D, CAPN2, PCF11, IGFN1, PPFIBP1, VPS26B, CELSR1, ATP6V1F, FANCM, DDX24, NAPG, NOAZFP, DDA1, TMEM204, WDR33, ZNF711, C14orf119, COPS2, GTF2H1, ARL6IP5, NIM1K, PCM1, RPS3A, UPF3A, BBS12, MED13, POLR2M, ASB4, FRMPD3, LRRCC1, PTAFR, LMBRD1, PTPDC1, KIAA0319, CALM2, ZMAT4, MRPS23, PPP1R3A, SYCP1, TIMP4, ZC3H11A, WSB1, RRP9, WASF3, PARK7, IL13RA1, SACK1H, RGS9, LOXL3, MAML1, CD276, PIEZO2, SUCO, BRCA2, DDX46, SON, USP34, RNF41, KNL1, SPRYD4, DSCAML1, RPGR, FRMD4A, MKX, PRNP, GAD2, NEU3, CCNB1, ENOPH1, FAM120C, BLOC1S6, CHGA, PITX1, HCN4, FAM193A, PPP4R4, ZMAT1, HNRNPDL, PHYHD1, MDK, CYP24A1, PRDM10, CRKL, ANKRD27, SMG8, CCDC6, ZFYVE1, ITSN1, ZCCHC7, FBXO31, ASNS, AGR2, TNFRSF1B, SUMO1, AASDHPPT, CABP2, NEFL, FRZB, MEF2C, CASC3, CCDC34, COL1A2, COL5A1, SIRT3, MYH7B, NPEPL1, SYNCRIP, GPM6A, CC2D1A, ANKRD33B, ZNF384, DNAJC17, SLC30A8, TRAFD1, AGA, DENND11, THBS3, ATG2A, TOP1, LCLAT1, GJA8, SUMO2, DEF8, CRYBA2, NOC2L, FN1, TMOD2, CTCF, CXXC5, AHDC1, NXPH1, SCN1B, TMEM14C, CYLD, OAZ2, UCP3, PDLIM3, GGCT, TMEM94, HSP90B1, NUP54, SLX4IP, PKN2, TUBA1B, KAT6B, IGSF9B, SYP, CCDC125, RAB5C, OMP, COL9A1, DISP3, SLC71A2, MBOAT2, AIMP1, ILF2, PARP12, TMEM151B, TPPP3, SNRNP48, CC2D2A, NPL, SERF2, IGSF21, CUEDC2, IRS2, NAALAD2, NRG2, RHOF, PLA2G4F, RNF150, PRDM13, PARP16, ABCC2, ACOT11, CDK6, CAPN1, CHCHD6, C6orf62, SLC12A7, ATRN, PCOLCE, VAMP8, PPP2R2C, LRIT3, RAD52, PFKP, CCNF, ACBD5, SWAP70, SYNPR, GAD1, MMP14, TPPP, SLC16A6, CNGA1, VIP, EFEMP2, GALNT3, PTCH2, RRP1, EP400, HSD11B1L, DOK7, MYADM, SREBF2, KCNQ5, MELK, DDB2, PSMD4, GABRA6, HYCC2, EYA4, RGS16, MFF, AZI2, HPF1, PLEKHM3, KLHL24, COMMD9, ANK3, COL9A2, JAZF1, BNIP1, EXOC4, TNC, ABHD4, ZYG11A, COL14A1, DTWD2, ARHGEF7, SH3BGRL2, ACSL1, KLHDC3, UBAP2, SHISA9, CALR3, MAP3K9, DHCR24, SYS1, LARP1, DAG1, ISCU, NRXN1, CTIF, EAF2, ELMOD3, MAPK14, GGPS1, CNPY2, RIPOR1, ALCAM, FOXC1, GHR, TNFRSF11A, APOB, DSTYK, HIF1AN, SART3, KDM6B, TBC1D7, HSPA8, INPPL1, MYL4, GRINA, RAB23, SLC8A3, METTL5, INAVA, RBM33, UTP6, CRY1, ACYP2, PMEL, CD82, PHIP, RARRES1, CA5A, PPARGC1A, ARRDC2, SNTG2, NFASC, CREBBP, BMP2K, MFN1, LHX6, RAD50, RABGAP1, PROX2, CHMP1B, FAM89B, G3BP2, MCHR1, NXNL1, GPM6B, TIMM50, TGM2, APOD, ETF1, TRPC4AP, ARSF, HMOX2, MAP1LC3A, ADHFE1, SAMSN1, FAM168B, MRI1, CPT2, RNF34, SPTLC1, SRCAP, CNIH3, ST8SIA6, AHSA1, MORN3, NUDT5, TTLL4, KCNJ13, RASSF2, ESYT1, ACAN, TMX2, TRAP1, SLC10A7, EFHB, PTX3, GRIN2D, DNALI1, ZPLD1, CHD4, RTN1, SPEG, CD68, DPH5, MTHFD1L, GRM2, SPECC1L, POP1, VARS1, RANBP2, ISG20, BCL9, DDX19B, TIAM2, CALB2, CFDP1, PEMT, GPR137B, PLEK, CCNL1, GIGYF1, AEBP1, CSTPP1, NICOL1, PRKCH, GPC2, SLC23A2, SLC43A2, VSTM2L, MICOS13, SNAI1, TENM2, PIH1D2, HNRNPU, EMILIN2, LHFPL2, NPTN, WASHC2C, PPP1R14B, UBE2S, CORO2B, BCL11B, CARMIL2, SEMA5B, KCTD8, GPANK1, SRCIN1, COL12A1, FAM111A, NRGN, TRPM1, CLTC, MFAP2, TPI1, L3MBTL2, CHD7, BUB1, CLSTN3, TMED1, ARID4B, DIS3, SENP1, COQ5, CNOT4, EGR1, NEIL3, KDELR2, FANCE, NEGR1, RBP5, ARID2, CBR1, MGST1, USP22, MIP, TMEM178B, PRRC2A, UNC93B1, ORC2, EPC1, MRPL51, PTK2, HEPACAM, TMEM145, SREK1, DDX19A, BCL6B, H2AX, SH3TC2, KLF12, DDX21, SLC1A6, ZMIZ2, CYP17A1, ARFGAP3, XPOT, GOLPH3, SH3BP5, IFT38, GTSE1, FAM111B, DNMT3B, EIF1AX, MBD1, RGS5, MFAP3L, DIP2C, PADI2, SPDL1, CAPN3, KLF5, RAB11A, GRIA3, BICC1, SLX4, CROT, P4HA2, FDPS, FUBP3, POLR1B, GPR12, SOD1, STXBP1, OSBP2, TRIM66, SYNPO2L, F3, CFAP20, WNK1, CCDC175, YLPM1, SZRD1, SLIT3, EPB41L5, THSD7A, TNK2, CFAP53, KLF6, ARPP19, FRA10AC1, RPL36, TESK2, JAKMIP3, GXYLT1, RGS3, GRIK1, PDHA1, NCDN, PITPNB, TP53RK, CHD6, TEC, DTX1, SUPT5H, WDR47, CIZ1, LSS, QTRT2, GLG1, PPP3CC, COXFA4, SPAG1, MTCL1, PNPLA7, NCAPH, BMP1, CHAF1A, RIMBP2, ANXA1, CRIM1, SEPHS1, OPTN, TRABD2A, SSR4, ANLN, CTH, RBP4, EIF4EBP1, SELENOK, XYLT1, DCAF11, SMPX, UBA7, SYNJ1, BAHCC1, RWDD2B, STAM2, ARHGEF40, WNT2, EVI5L, GTF3C3, PPP2R5B, ADARB2, LCTL, SDHB, RAPSN, FCHO2, RBBP8, KIF20A, CDK12, HMGXB4, LARS1, SVIP, OCIAD2, SKIC2, SLC2A12, HMGA2, KAT6A, L3MBTL3, GUSB, BCOR, SEC31B, NUDT19, HPS1, SEMA6D, HAUS5, GPI, RHBG, CNMD, STXBP5L, NCAPG, C18orf21, THRA, HIPK3, KCTD7, NOTCH1, PIN1, SNTB1, SLC4A5, GALNT11, MRAP2, AK4, PTK6, KAT5, EPHX1, SST, PSMD2, PYGL, ERCC3, NTRK3, MAZ, SIDT2, HAMP, ARL3, LXN, ANGPTL3, LAS1L, PDE6G, DCTN3, GNAT1, HHLA2, MAP7D2, ACOT9, GLB1L, EEA1, CNGB3, ZC3H4, NUFIP1, SLC25A3, AKAP7, TMEM177, AMOT, ZNF827, CELF2, RAB3GAP1, PRTG, MDM2, SYNGR3, KLF11, FSTL3, FAM114A1, RANBP10, NECAB2, IMPA2, FBXO11, TLNRD1, NFS1, CEACAM1, BNIP3, TNXB, DCXR, CASP3, TFRC, ZNF319, ZDHHC16, RAB11FIP4, FHIP2B, LINGO2, CCDC83, SNAPC5, CRYM, TMEM79, DDX43, LMNA, SLC25A4, CPOX, ABHD8, NUP88, FERRY3, CNTN3, BIRC2, STAT1, TNKS

Column: pnas.2404173121.sd04.xlsx-ppi_interaction-gene
Genes (72): HNRNPD, CHD7, KMT2E, PPP2CA, KLF7, FGFR3, POGZ, SRCAP, ABL1, SOS1, PHIP, KAT6B, STXBP1, BCOR, KAT6A, CAMK2G, EP300, ZNF644, CNGB3, EHMT1, KANSL1, KMT5B, MSH6, COL4A1, MEF2C, ARID2, TNRC6A, ETF1, CDK13, PIEZO2, CREBBP, CXXC1, DYNC1H1, CHD3, SRRM2, FRA10AC1, RAB5C, ERF, CELF2, VCP, MKX, CTCF, TNRC6B, ZEB2, DSP, LZTR1, SETD5, PHF5A, JPH3, PRDM10, CRIM1, MAST1, SYNCRIP, KDM6B, CTNND1, FGF12, HNRNPU, GNAS, DDX3X, G3BP2, TRIO, CSNK1E, CHD4, MBD5, MED13, PDHA1, ILF2, CLTC, GRIN2B, CNOT3, CAMTA1, ARID1A

Column: pnas.2404173121.sd05.xlsx-A3SS_JCEC_sig-HumanHomoloSYMBOL; pnas.2404173121.sd05.xlsx-A3SS_JCEC_sig-HumanHomoloENSEMBL
Genes (10): EZH1, USF1, SUB1, KIT, KHDC4, TFEB, IKZF4, MYL6, NEDD1, B4GALNT3

Column: pnas.2404173121.sd05.xlsx-MXE_JCEC_sig-HumanHomoloSYMBOL; pnas.2404173121.sd05.xlsx-MXE_JCEC_sig-HumanHomoloENSEMBL
Genes (15): RPL24, TNIP1, PDLIM5, NFASC, DNAJC21, INPP5F, KIAA1549L, TMEM87A, GRIA1, MATN2, CABP5, GNB3, SNCB, GOLGA2, SLAIN1

Column: pnas.2404173121.sd05.xlsx-SE_JCEC_sig-HumanHomoloSYMBOL; pnas.2404173121.sd05.xlsx-SE_JCEC_sig-HumanHomoloENSEMBL
Genes (77): BNIP2, ADGRL2, VIT, MATN2, ZNF729, CAMK2D, SMARCD3, ATP2B3, DOCK10, CCDC85C, NHSL1, PTPMT1, SULF1, LMO7, MANEA, SNCG, MLF1, NSMF, CACNA2D1, BAHD1, BRMS1L, RHBDL2, GPSM2, TCF7L2, RAB3IP, GPHN, TMPO, MYBPC1, GOLGA1, MAP7, SORBS2, NOB1, ANKRD45, RFC4, SIPA1L1, CRTC3, EEF1D, GPAM, COL11A2, NTNG1, COL2A1, NTHL1, USP16, NR2C2, NAV3, STOM, KDM6A, MRPL30, RALGPS2, NIM1K, GATD1, CLK4, BABAM1, AGA, RBM10, NEDD4L, CNKSR1, TEK, ZFYVE16, KIF20B, RAPGEF2, MATN1, RUBCN, ARFIP1, CCDC150, NKAIN4, U2AF2, FAIM, DYRK4, PTBP1, POLR1D, SNAP23, GRIA1, TNS2, MTFR1, CEP112, ITPR1
